Source: Rummagene, which extracts columns of genes from supplementary tables. Genes are given as human symbols even where the study used another organism, and not in the table's order.

Genes (273): SLC25A26, EARS2, LETM1, ISCA1, NDUFS1, NDUFAF2, MRPS34, SLC16A1, SLC16A3, FBXL4, RPS14, ACADM, SLC16A7, ABCG8, COXFA4, UQCRB, TRMT5, SLC25A4, GTPBP3, CYP27A1, TET2, TCIRG1, GYS2, NSUN3, TUFM, LDHC, AIFM1, TIMMDC1, GAA, BCS1L, ISCU, COL4A1, HMGCL, SFXN4, POLRMT, PIK3CG, HS6ST2, SYNJ1, NDUFV2, JAK2, LDHA, SLC7A7, LRPPRC, FASTKD2, RB1, MRPL12, FOXRED1, NDUFC2, MPV17, UQCRH, ALDOA, COX8A, NDUFA1, OGDH, LIAS, PITRM1, KLF1, TSFM, ACAT1, MRPS2, GFM2, NDUFA11, TXN2, TP53, PPCS, NDUFV1, FKRP, OCRL, SLC19A1, POMT1, LDHAL6A, PNPO, PDHA1, ADAMTS13, MRPS22, SLC4A1, LONP1, RRM2B, SUCLG1, CARS2, POMGNT1, HSD17B10, SLC25A12, COX5A, LPIN1, KIF23, RHD, NDUFA9, MECP2, NUBPL, PDP1, NFU1, NDUFB11, MYC, GOT2, PIGA, SLC5A12, ATPAF2, HIF1A, DLD, CFH, NDUFS3, COX6B1, HAGH, MTO1, NSUN2, SDHA, COG8, WARS2, VARS2, NFS1, FKTN, TARS2, COX4I1, C1QBP, AGK, SOD1, PNPLA8, COX15, DAG1, AARS2, PARK7, COQ4, LDHD, HMGCS2, NDUFB10, NGLY1, ATAD3A, IFT56, DTYMK, PHKG2, CDAN1, CALR, COX6A2, FARS2, PNPT1, TMEM126B, NDUFS4, LDHAL6B, NDUFS8, SLC25A3, MTFMT, GATA1, TRMU, SCO2, LYRM4, SPP1, LIPA, SLC5A8, NDUFB3, NDUFA13, MIPEP, NDUFA2, MTHFD1, RHAG, FLI1, SLC13A3, PNKD, STAT2, SLC16A8, UQCRC2, SLC39A8, MRPS16, ACAT2, NDUFB9, IRAK1, B3GALNT2, PIEZO1, PER2, COQ9, CD46, MDH2, NDUFAF1, CYC1, SLC25A10, DNAJC19, SURF1, TACO1, COX10, NDUFA8, NDUFA12, NDUFA10, HMOX1, STAT4, NDUFS2, MRPS28, PMPCB, RNASEH1, AKR1D1, NDUFA6, SLC25A42, LYST, HPDL, CLPB, NDUFB8, MRPS14, MECR, MPL, NDUFS7, GATA2, POLG, VPS13A, PFKFB2, DGUOK, SDHB, TIMM22, PNPLA2, UPB1, HLA-DRB1, HTRA2, MRPL3, PLA2G6, EMB, NARS2, HIBCH, SLC19A3, NDUFS6, LIPT2, LDHB, INPP5K, CHCHD10, POMT2, MVK, ACTN3, GFM1, CPT2, RARS2, ACAD9, PYGL, MRPL44, RMND1, ZNFX1, COX16, SLC25A19, LIPT1, LYRM7, DARS2, PC, MLIP, SERAC1, COQ2, TIMM50, NDUFB7, CHEK2, CA5A, HBB, PDSS2, SIL1, PLEC, CFI, ECHS1, KY, CAV3, MRPS7, PUS1, SLC25A13, XK, TK2, NDUFAF3, UQCRQ, DNM1L, KCNN4, SLC2A1, RHCE, PDSS1, ALDH4A1, NDUFAF4, POLG2, SCO1, YARS2, PDHX, ALDH6A1, TPK1
Column: aging-16-205873-s003.docx-0-Gene

Genes (27): PER2, PIGA, FKTN, SPP1, NDUFAF4, CFI, COX10, SLC5A8, HTRA2, SLC16A1, POMT1, PNPLA2, PNPLA8, RHCE, PDP1, HSD17B10, HMOX1, CAV3, RHD, LONP1, JAK2, KLF1, CYC1, MRPL3, COX5A, NDUFAF2, ABCG8
Column: aging-16-205873-s004.pdf-0-MRPS7

Genes (178): LCN2, RNASE2, VPREB1, AMBP, S100A12, TRH, BEX1, HP, MEGF10, E2F8, RETN, RNASE3, CXCL11, USP9Y, SRGN, IL11, FCAR, CEBPE, PLIN2, TRIM58, CEACAM8, DNTT, AHSP, RBM38, SLC36A2, GLT1D1, CX3CR1, SLC25A37, S100A9, S100P, H3C15, RGL4, OLFM4, RPS4Y2, CDH1, TMOD1, CEACAM3, APCDD1L, XK, ORM1, MMP1, PRSS57, RHD, PTX3, CRISP3, SLC26A8, IFIT1, AZU1, IRGM, EREG, TUBB1, HBA2, AREG, ADD2, PF4, S100A8, THY1, TLR7, NFIL3, MED12L, SLC25A21, GYPB, SLC22A16, CLEC1B, NFE2, EGFL6, FGG, BPI, CCL8, HBM, GATA1, DEFA3, EIF1AY, STMN2, SERPINB10, PRRT2, F2RL3, GYPA, CNTNAP2, EPB42, FAP, SLC4A1, FPR1, KLF1, LIN7A, HPR, HBQ1, FZD8, ADAMTS4, LRRC17, SPTA1, CYS1, UTY, HTR2B, PPBP, CD5L, PRRT4, ELANE, IL1R2, CST7, CCL23, COL3A1, DEFA4, IFIT1B, HMBS, SNCA, C5AR1, CXCL10, GADD45A, RASSF9, SLC2A14, RAB7B, PRG2, CA1, LALBA, E2F2, HEMGN, CTSG, FOXS1, SLC16A10, ALB, EPX, SMPD3, TCN1, LRRC7, PF4V1, ANK1, SLC11A1, MCEMP1, PRG3, FCN1, RHCE, IL40, HBG1, PNMA8A, GLUL, OSBP2, ACSL6, PROK2, COL2A1, DDX3Y, HECW2, LTF, PGLYRP1, SLC22A4, MS4A3, MATN4, AQP9, RPS4Y1, KEL, CEACAM6, SLC7A5, ALAS2, CLC, HBD, NAMPT, RGS1, NOX5, CEP126, ADM, SLCO4A1, RHAG, ARG1, VSTM1, FLRT3, GABRB2, MPO, PADI4, TMEM255A, ALOX12, PRTN3, CAMP, DHRS13, SIGLEC12, REP15, CYP4F3, OR2G6, CA2
Column: aging-16-205873-s005.docx-0-Gene_Symbol

Paper: PMC11552637
